Paper: PMC4116514 (part 8 of 10)
Source: Rummagene, which extracts columns of genes from supplementary tables. Genes are given as human symbols even where the study used another organism, and not in the table's order.

Column: oncotarget-05-3697-s003.xlsx-kinase_in_PPIN_degree-kinase_gene_symbol; oncotarget-05-3697-s003.xlsx-Kinase_protein_subnetwork-Interaction_A_NCBI_Gene_symbol
Genes (461): ABL1, ABL2, ACVR1, ACVR1B, ACVR1C, ACVR2A, ACVR2B, ACVRL1, ADCK1, ADCK2, ADCK5, AKT1, AKT2, AKT3, ALK, AMHR2, ARAF, ATM, ATR, AURKA, AURKB, AURKC, AXL, BCKDK, BCR, BLK, BMP2K, BMPR1A, BMPR1B, BMPR2, BMX, BRAF, BRD2, BRD3, BRD4, BRDT, BRSK1, BRSK2, BTK, BUB1, BUB1B, CAMK1, CAMK1D, CAMK1G, CAMK2A, CAMK2B, CAMK2D, CAMK2G, CAMK4, CAMKK1, CAMKK2, CAMKV, CASK, CDC42BPA, CDC42BPB, CDC42BPG, CDC7, CDK10, CDK19, CDK2, CDK3, CDK4, CDK5, CDK6, CDK7, CDK8, CDK9, CDKL1, CDKL2, CDKL3, CDKL5, CHEK1, CHEK2, CHUK, CILK1, CIT, CLK1, CLK2, CLK3, CLK4, CSF1R, CSK, CSNK1A1, CSNK1A1L, CSNK1D, CSNK1E, CSNK1G1, CSNK1G2, CSNK1G3, CSNK2A1, CSNK2A2, DAPK1, DAPK2, DAPK3, DCLK1, DCLK2, DDR1, DDR2, DMPK, DSTYK, DYRK1A, DYRK1B, DYRK2, DYRK3, DYRK4, EEF2K, EGFR, EIF2AK1, EIF2AK2, EIF2AK3, EIF2AK4, EPHA1, EPHA2, EPHA3, EPHA4, EPHA5, EPHA6, EPHA7, EPHA8, EPHB1, EPHB2, EPHB3, EPHB4, EPHB6, ERBB2, ERBB3, ERBB4, ERN1, FASTK, FER, FES, FGFR1, FGFR2, FGFR3, FGFR4, FGR, FLT1, FLT3, FLT4, FRK, FYN, GAK, GRK1, GRK2, GRK3, GRK4, GRK5, GRK6, GRK7, GSK3A, GSK3B, GUCY2C, GUCY2D, GUCY2F, HASPIN, HCK, HIPK1, HIPK2, HIPK3, HSPB8, HUNK, IGF1R, IKBKB, IKBKE, ILK, INSR, INSRR, IRAK1, IRAK2, IRAK3, IRAK4, ITK, JAK1, JAK2, JAK3, KALRN, KDR, KIT, KSR1, KSR2, LATS1, LATS2, LCK, LIMK1, LIMK2, LMTK1, LMTK2, LMTK3, LRRK1, LRRK2, LTK, LYN, MAK, MAP2K1, MAP2K2, MAP2K3, MAP2K4, MAP2K5, MAP2K6, MAP2K7, MAP3K1, MAP3K10, MAP3K11, MAP3K12, MAP3K13, MAP3K14, MAP3K15, MAP3K2, MAP3K3, MAP3K4, MAP3K5, MAP3K6, MAP3K7, MAP3K8, MAP3K9, MAP4K1, MAP4K2, MAP4K3, MAP4K4, MAP4K5, MAPK1, MAPK10, MAPK11, MAPK12, MAPK13, MAPK14, MAPK15, MAPK3, MAPK4, MAPK6, MAPK7, MAPK8, MAPK9, MAPKAPK2, MAPKAPK3, MAPKAPK5, MARK1, MARK2, MARK3, MARK4, MAST1, MAST2, MAST3, MAST4, MASTL, MATK, MELK, MERTK, MET, MINK1, MKNK1, MKNK2, MLKL, MOK, MOS, MST1R, MTOR, MUSK, MYLK, MYLK2, MYLK4, MYO3A, NEK1, NEK10, NEK11, NEK2, NEK3, NEK6, NEK7, NEK8, NEK9, NLK, NPR1, NPR2, NRBP1, NRK, NTRK1, NTRK2, NTRK3, NUAK1, NUAK2, OBSCN, OXSR1, PAK1, PAK2, PAK3, PAK4, PAK5, PAK6, PASK, PBK, PDGFRA, PDGFRB, PDIK1L, PDK1, PDK2, PDK3, PDK4, PDPK1, PHKG1, PHKG2, PIK3R4, PIM1, PIM2, PIM3, PINK1, PKMYT1, PKN1, PKN2, PKN3, PLK1, PLK2, PLK3, PLK4, PRAG1, PRKACA, PRKACB, PRKACG, PRKCA, PRKCB, PRKCD, PRKCE, PRKCG, PRKCH, PRKCI, PRKCQ, PRKCZ, PRKD1, PRKD2, PRKD3, PRKDC, PRKG1, PRKG2, PRKX, PRP4K, PSKH1, PTK2, PTK2B, PTK6, PTK7, PXK, RAF1, RET, RIOK1, RIOK2, RIOK3, RIPK1, RIPK2, RIPK3, RIPK4, RNASEL, ROCK1, ROCK2, ROR1, ROR2, ROS1, RPS6KA1, RPS6KA2, RPS6KA3, RPS6KA4, RPS6KA5, RPS6KA6, RPS6KB1, RPS6KB2, RPS6KC1, RSKR, RYK, SBK1, SCYL1, SCYL2, SCYL3, SGK1, SGK2, SGK3, SIK1, SIK2, SIK3, SLK, SMG1, SNRK, SRC, SRMS, SRPK1, SRPK2, SRPK3, STK16, STK17A, STK17B, STK24, STK25, STK26, STK3, STK31, STK32C, STK33, STK35, STK36, STK38, STK38L, STK39, STK4, STK40, SYK, TAF1, TAF1L, TAOK1, TAOK2, TAOK3, TBK1, TEC, TEK, TESK1, TESK2, TEX14, TGFBR1, TGFBR2, TIE1, TLK1, TLK2, TNIK, TNK1, TNK2, TNNI3K, TRIB1, TRIB2, TRIB3, TRIM24, TRIM28, TRIM33, TRIO, TRPM6, TRPM7, TRRAP, TSSK1B, TSSK2, TSSK3, TSSK4, TSSK6, TTBK1, TTBK2, TTK, TTN, TWF2, TXK, TYK2, TYRO3, UHMK1, ULK1, ULK2, ULK4, VRK1, VRK2, VRK3, WEE1, WHR1, WNK1, WNK2, WNK3, WNK4, YES1, ZAP70

Column: oncotarget-05-3697-s003.xlsx-kinase_in_3DPPIN_degree-kinase_gene_symbol
Genes (270): ABL1, ABL2, ACVR1, ACVR1B, ACVR2A, ACVR2B, ACVRL1, AKT1, AKT2, AKT3, ALK, ARAF, AURKA, AURKB, AXL, BCR, BLK, BMPR1A, BMPR1B, BMPR2, BMX, BRAF, BTK, CAMK1, CAMK2A, CAMK2G, CAMK4, CAMKK1, CAMKK2, CASK, CDC42BPA, CDC42BPB, CDC7, CDK2, CDK3, CDK4, CDK5, CDK6, CDK7, CDK8, CDK9, CDKL1, CDKL5, CHEK1, CHEK2, CHUK, CIT, CLK1, CLK2, CLK3, CSF1R, CSK, CSNK1A1, CSNK1E, CSNK1G2, CSNK2A1, DAPK1, DAPK2, DDR1, DDR2, DMPK, DYRK1B, EGFR, EIF2AK1, EIF2AK2, EIF2AK4, EPHA1, EPHA2, EPHA3, EPHA4, EPHA5, EPHA7, EPHB1, EPHB2, EPHB4, ERBB2, ERBB3, ERBB4, FER, FES, FGFR1, FGFR2, FGFR3, FGFR4, FGR, FLT1, FLT4, FYN, GRK2, GSK3A, GSK3B, GUCY2D, HCK, HIPK1, HIPK3, HSPB8, IGF1R, IKBKB, IKBKE, ILK, INSR, IRAK1, IRAK2, IRAK4, ITK, JAK1, JAK2, JAK3, KDR, KIT, KSR1, LATS1, LCK, LIMK1, LIMK2, LYN, MAP2K1, MAP2K2, MAP2K3, MAP2K4, MAP2K5, MAP2K6, MAP2K7, MAP3K1, MAP3K10, MAP3K11, MAP3K12, MAP3K14, MAP3K2, MAP3K20, MAP3K3, MAP3K4, MAP3K5, MAP3K6, MAP3K7, MAP3K8, MAP4K1, MAP4K2, MAP4K4, MAP4K5, MAPK1, MAPK11, MAPK14, MAPK3, MAPK6, MAPK8, MAPK9, MAPKAPK2, MAPKAPK3, MAPKAPK5, MARK1, MARK3, MAST1, MAST2, MATK, MERTK, MET, MKNK1, MKNK2, MOK, MOS, MST1R, MTOR, MYLK, MYO3A, NEK2, NEK6, NEK8, NEK9, NPR1, NRBP1, NTRK1, NTRK2, NTRK3, NUAK2, OBSCN, OXSR1, PAK1, PAK2, PAK3, PAK4, PAK5, PAK6, PBK, PDGFRA, PDGFRB, PDPK1, PIM2, PKMYT1, PKN1, PKN2, PLK1, PLK3, PLK4, PRKACA, PRKCA, PRKCB, PRKCD, PRKCE, PRKCG, PRKCH, PRKCI, PRKCQ, PRKCZ, PRKD1, PRKD2, PRKD3, PRKX, PTK2, PTK2B, PTK6, RAF1, RET, RIPK1, RIPK2, RIPK3, ROCK1, ROCK2, ROS1, RPS6KA1, RPS6KA2, RPS6KA3, RPS6KA4, RPS6KA5, RPS6KA6, RPS6KB1, SGK1, SGK3, SIK3, SRC, SRPK1, SRPK2, STK11, STK16, STK24, STK36, STK39, STK4, STRADA, SYK, TAF1, TAOK1, TAOK2, TBK1, TEC, TEK, TGFBR1, TGFBR2, TIE1, TLK1, TNIK, TNK2, TRIB2, TRIB3, TRIM28, TRIO, TSSK1B, TSSK4, TTK, TXK, TYK2, UHMK1, VRK2, VRK3, WEE1, WNK1, WNK2, WNK4, YES1, ZAP70

Column: oncotarget-05-3697-s003.xlsx-kinase_in_3DPPIN_degree-nonkinase_gene_symbol
Genes (2333): A1CF, A2M, AANAT, AASDHPPT, ABI1, ABI2, ABI3BP, ABR, ACADM, ACAP1, ACP5, ACTA1, ACTB, ACTC1, ACTG1, ACTN2, ACTN3, ACTR1A, ACTR2, ACTR3, ADA, ADAM17, ADAP1, ADCYAP1, ADCYAP1R1, ADORA2A, ADRM1, AFDN, AGAP1, AGT, AHR, AHSA1, AHSP, AIRE, AKAP12, AKAP13, AKAP3, AKAP4, AKR7A2, AKR7A3, AKTIP, ALX4, AMFR, ANG, ANK1, ANK2, ANK3, ANKRD24, ANKRD7, ANKZF1, ANP32A, AP1B1, AP1G1, AP1M1, AP1M2, AP1S1, AP2B1, AP2M1, APAF1, APBA1, APBB1, APBB2, APBB3, APC, APC2, APCS, APEX1, APLP2, APOB, APOH, APP, APPL1, APPL2, AR, ARCN1, ARF1, ARF5, ARF6, ARFIP2, ARHGAP1, ARHGAP15, ARHGAP17, ARHGAP21, ARHGAP31, ARHGAP32, ARHGAP33, ARHGAP5, ARHGDIA, ARHGDIB, ARHGEF1, ARHGEF11, ARHGEF12, ARHGEF2, ARHGEF4, ARHGEF6, ARHGEF7, ARHGEF9, ARK2C, ARL1, ARL15, ARL2, ARL2BP, ARL3, ARL4D, ARNT, ARNT2, ARPC1B, ARPC2, ARPC3, ARPC4, ARPC5, ARPC5L, ARR3, ARRB1, ARRB2, ARTN, ASAP1, ASAP2, ASB13, ASB16, ASB9, ASCL3, ASF1A, ASGR1, ASGR2, ASPSCR1, ATF1, ATF2, ATF3, ATF4, ATF5, ATF6, ATF7, ATG4A, ATG4B, ATOX1, ATP7A, ATP7B, ATXN1, ATXN1L, ATXN2, ATXN3, ATXN7L3, AXIN1, AXIN2, AZGP1, B2M, BACH1, BACH2, BAD, BAG6, BAIAP2, BAK1, BARD1, BATF, BATF3, BAX, BCAR1, BCAR3, BCKDHA, BCKDHB, BCL10, BCL2, BCL2A1, BCL2L1, BCL2L10, BCL2L11, BCL2L2, BCL3, BCL6, BCL6B, BDNF, BFAR, BFSP1, BHLHE40, BID, BIN3, BIRC2, BIRC3, BIRC5, BIRC6, BIRC7, BLM, BLNK, BMAL1, BMAL2, BMI1, BMP15, BMP2, BMP4, BMP6, BMP7, BMP8B, BNIP2, BNIP3, BNIP3L, BOC, BOK, BOLL, BRCA1, BRCA2, BRF1, BTG1, BTG2, BTRC, C1QA, C1QB, C1QC, C1R, C1S, C2, C3, C5, C6, C8A, C9, CAB39, CABIN1, CABLES1, CABP1, CABP2, CACNA1A, CACNA1C, CACNA1S, CACYBP, CADM4, CALCRL, CALM3, CALML3, CAND1, CARD10, CARD11, CARD16, CARD8, CASC3, CASP1, CASP10, CASP2, CASP3, CASP4, CASP5, CASP6, CASP7, CASP8, CASP9, CBFB, CBL, CBLB, CBLC, CBLN1, CBLN3, CBX1, CBX5, CCL19, CCNA1, CCNA2, CCNB1, CCNB2, CCNC, CCND1, CCND2, CCND3, CCNE1, CCNE2, CCNH, CCNK, CCNL2, CCNT1, CCNT2, CCR5, CCS, CCT5, CD180, CD1A, CD1B, CD1D, CD2, CD226, CD244, CD247, CD27, CD274, CD28, CD2AP, CD3E, CD4, CD40, CD40LG, CD46, CD47, CD48, CD63, CD70, CD74, CD79A, CD79B, CD80, CD86, CD8A, CD8B, CD9, CD93, CDC25A, CDC34, CDC37, CDC42, CDC42EP1, CDC42EP2, CDC42EP3, CDC42EP4, CDC42EP5, CDC5L, CDC6, CDCA8, CDH1, CDH18, CDH2, CDH3, CDH5, CDH6, CDK1, CDK11B, CDK14, CDK17, CDK18, CDK5R1, CDKN1A, CDKN1B, CDKN2C, CDKN2D, CDKN3, CDON, CDT1, CEACAM1, CEACAM6, CEACAM8, CEBPA, CEBPB, CEBPD, CEBPE, CEBPG, CELA1, CELF3, CERT1, CFB, CFD, CFH, CFI, CFL1, CFL2, CFLAR, CGA, CHAF1A, CHD3, CHM, CHML, CHMP1A, CHMP1B, CHMP3, CHMP4B, CHMP4C, CHMP6, CHN1, CHN2, CHRAC1, CHRNA1, CHRNA3, CHRNB4, CHRND, CHTF18, CIRBP, CISH, CITED2, CKS1B, CLEC2D, CLEC4G, CLNK, CLOCK, CLPS, CLTA, CLTB, CLTC, CNKSR1, CNKSR2, CNN1, CNOT7, CNOT8, CNTFR, CNTN1, CNTN2, COL1A2, COL4A1, COL4A2, COL5A1, COL5A3, COL7A1, COL8A1, COL8A2, COPA, COPB1, COPB2, COPE, COPS5, COPS6, CPA4, CPLX1, CPNE6, CPSF6, CPSF7, CR1, CR2, CRADD, CREB1, CREB3, CREB3L1, CREB3L3, CREB3L4, CREB5, CREBBP, CREM, CRH, CRHR1, CRHR2, CRIP1, CRK, CRKL, CRMP1, CRP, CRYAA, CRYAB, CRYBA1, CRYBB1, CSE1L, CSF3R, CSNK2B, CSRP3, CST3, CST7, CSTA, CSTF2, CTDP1, CTLA4, CTNNB1, CTNNBIP1, CTNND1, CTRC, CTSB, CTSD, CTSG, CTSK, CTSL, CTSS, CTTN, CUBN, CUL1, CUL3, CUL4A, CUL5, CXCL12, CXCL13, CXCL8, CXCR4, CYBA, CYFIP1, CYFIP2, CYTH1, CYTH2, CYTH3, DAB1, DAG1, DAPP1, DAZ1, DAZL, DBNL, DBP, DCAF8, DCP1A, DCP1B, DCP2, DCTN1, DDB1, DDB2, DDIT3, DDX19A, DDX24, DDX39A, DDX42, DEDD, DEDD2, DFFA, DFFB, DGCR8, DGKZ, DHH, DHX9, DIABLO, DIAPH1, DIAPH2, DICER1, DIDO1, DLD, DLG1, DLG2, DLG3, DLG4, DLL1, DLL4, DMD, DNAJA1, DNAJA3, DNAJB11, DNAJC13, DNAL4, DNASE1, DNM1, DNM2, DNM3, DNMBP, DOC2A, DOC2B, DOCK1, DOCK3, DOCK9, DOK1, DOK2, DPP4, DPY30, DPYSL2, DPYSL4, DR1, DRAP1, DRD2, DROSHA, DSC1, DSCAML1, DSG1, DSG2, DST, DSTN, DTNA, DTNB, DTX3, DUSP8, DVL1, DVL2, DVL3, DYDC1, DYDC2, DYNC1I1, DYNC1I2, DYNLL1, DYNLL2, DYNLT1, DYNLT3, DZIP3, E2F1, E2F2, E2F3, E2F4, E2F5, E2F6, ECT2, EDA, EDA2R, EEF1A1, EEF1G, EFNA1, EFNA2, EFNA4, EFNA5, EFNB1, EFNB2, EFNB3, EFS, EGF, EGLN1, EGLN2, EGLN3, EGR1, EHMT1, EHMT2, EIF2B1, EIF2B2, EIF2B4, EIF2S1, EIF3B, EIF3G, EIF3I, EIF4A1, EIF4A2, EIF4A3, EIF4E, EIF4E2, EIF4EBP1, EIF4EBP2, EIF4EBP3, EIF4G1, EIF4G2, ELANE, ELAVL1, ELAVL2, ELAVL3, ELAVL4, ELK1, ELK4, ELOB, ELOC, EMSY, EMX1, EMX2, ENAH, ENG, ENOX1, ENOX2, EP300, EPAS1, EPB41L3, EPO, EPOR, EPS8, EPS8L2, ERBIN, ERCC5, ERCC8, ERRFI1, ESR1, ESR2, ESRRA, ESRRG, ETF1, ETFA, ETFB, ETS1, EVPL, EWSR1, EXOC2, EXOSC4, EXOSC5, EXOSC6, EXOSC7, EXOSC8, EXOSC9, EXT1, EXT2, EZR, F10, F11, F11R, F12, F2, F2RL2, F3, F7, F9, FADD, FARSA, FARSB, FAS, FASLG, FASN, FAU, FBLN1, FBLN2, FBN1, FBN2, FBXL2, FBXL8, FBXO2, FBXO4, FBXO44, FBXO5, FBXO7, FBXW11, FBXW2, FBXW5, FBXW7, FBXW8, FCER1G, FCGRT, FEN1, FGA, FGB, FGD6, FGF1, FGF10, FGF2, FGF4, FGF5, FGF7, FGF8, FGF9, FGG, FHL2, FHL3, FHOD1, FKBP14, FKBP1A, FKBP2, FKBP4, FKBP5, FKBP8, FLNA, FLNC, FLOT1, FLOT2, FMNL2, FMR1, FN1, FNBP4, FNTA, FNTB, FOS, FOSB, FOSL1, FOSL2, FOXG1, FOXH1, FOXP2, FSHB, FSHR, FST, FSTL3, FTH1, FTL, FUBP3, FUS, FXR1, FXR2, FYB1, GAB1, GAB2, GAB3, GABARAP, GABARAPL2, GABBR1, GABBR2, GABPA, GABPB1, GAS6, GAS7, GC, GCG, GCH1, GCHFR, GCN1, GDF5, GDF9, GDNF, GEM, GEMIN6, GEMIN7, GFAP, GFRA1, GFRA3, GGA1, GGA2, GGA3, GH1, GHR, GINS2, GINS4, GIP, GIPR, GIT1, GIT2, GLP1R, GMNN, GMPPA, GMPPB, GNA12, GNA13, GNAI1, GNAI2, GNAI3, GNAO1, GNAQ, GNAT1, GNAZ, GNB1, GNB2, GNB3, GNB4, GNB5, GNG13, GNG2, GNG3, GNG4, GNG7, GOLGA4, GOSR1, GOSR2, GP1BA, GPSM2, GRAP2, GRB10, GRB14, GRB2, GRB7, GRIK2, GRIK4, GRIN1, GRIN2A, GRIN2B, GRIN3A, GSN, GSPT1, GSTM1, GSTM2, GSTM3, GSTO1, GTF2A1, GTF2A1L, GTF2A2, GTF2B, GTF2E1, GTF2F1, GTF2F2, GTF2H1, GUCY1A2, GUCY1B1, H2AX, H2BC26, H3-4, HACE1, HAND1, HAND2, HAVCR1, HBA2, HBB, HCLS1, HCN1, HCN2, HCRT, HDAC1, HDAC2, HDAC3, HDAC4, HDAC5, HDAC9, HERC2, HERC5, HERPUD1, HEXA, HEXB, HFE, HGF, HGFAC, HGS, HIF1A, HIF1AN, HIF3A, HIP1, HIP1R, HIRA, HLA-A, HLA-B, HLA-C, HLA-DMB, HLA-DQA1, HLA-DQB1, HLA-DRA, HLA-DRB1, HLA-DRB3, HLA-DRB5, HLA-E, HLA-G, HLF, HNF1B, HNF4A, HNF4G, HNRNPA0, HNRNPA2B1, HNRNPAB, HNRNPC, HNRNPD, HNRNPF, HNRNPH3, HNRNPK, HNRNPL, HNRNPM, HOPX, HOXA10, HOXA11, HOXA13, HOXA3, HOXA9, HOXB1, HOXB13, HOXB6, HOXB9, HOXC11, HOXC13, HOXC9, HOXD1, HOXD13, HOXD3, HOXD4, HOXD9, HPRT1, HRAS, HSF1, HSF2, HSP90AA1, HSP90AB1, HSPA8, HSPB1, HSPB2, HSPB7, HSPD1, HSPE1, HSPG2, HTT, HUS1, HUS1B, HUWE1, ICAM1, ICAM3, ICAM5, ID1, ID2, ID3, IDE, IDH3A, IDH3G, IFNA2, IFNAR1, IFNAR2, IFNG, IFNGR1, IFNGR2, IGF1, IGF2, IGF2R, IGFBP1, IGFBP2, IGFBP4, IGFBP5, IGFBP6, IGSF21, IHH, IKBKG, IKZF1, IKZF4, IL10, IL10RA, IL10RB, IL12A, IL12B, IL12RB1, IL12RB2, IL1A, IL1B, IL1R1, IL1R2, IL1RAP, IL1RN, IL2, IL20, IL20RA, IL23A, IL2RA, IL2RG, IL31RA, IL33R, IL4, IL4R, IL6, IL6R, IL6ST, IL7, IL7R, ILF3, INCENP, ING2, ING4, INHBA, INHBB, INPP5D, INS, INVS, IPO13, IPO7, IQCN, IQGAP1, IQGAP2, IRF1, IRF3, IRF4, IRF5, IRF7, IRF8, IRF9, IRS1, IRS2, ISG15, ISL1, ITCH, ITGA1, ITGA11, ITGA2, ITGA2B, ITGA3, ITGA4, ITGA5, ITGA6, ITGA9, ITGAE, ITGAL, ITGAM, ITGAV, ITGAX, ITGB1, ITGB2, ITGB3, ITGB4, ITGB5, ITGB6, ITGB7, ITSN1, ITSN2, JADE2, JAG1, JAM2, JAM3, JUN, JUNB, JUND, JUP, KAT2B, KCNA2, KCNA4, KCNAB1, KCNAB2, KCND2, KCNH2, KCNIP2, KCNJ10, KCNJ15, KCNJ16, KCNJ3, KCNJ5, KCNJ6, KCNQ2, KCNQ3, KCTD11, KCTD15, KDM1A, KHDRBS2, KIF13B, KIR2DL1, KIR2DL2, KIR2DL3, KIR2DS1, KIR3DL2, KIRREL1, KITLG, KLF4, KLHL12, KLHL2, KLK1, KLK2, KLK3, KLKB1, KLRB1, KLRC1, KLRC2, KLRC3, KLRD1, KLRG1, KLRK1, KNG1, KPNA2, KPNB1, KRAS, KRT15, KRT17, KRT18, KRT19, KRT20, KRT6A, KRT6B, KRT8, KRT81, KRT86, L1CAM, LASP1, LCP2, LDB1, LDB2, LDLR, LEF1, LHX2, LHX4, LIF, LIFR, LIG4, LIMD1, LIMS1, LIMS2, LIN7A, LMNA, LMNB1, LMO2, LMO3, LMO4, LNX1, LNX2, LONRF1, LPA, LPXN, LRP1, LRP2, LRPAP1, LSM1, LSM10, LSM2, LSM3, LSM4, LSM5, LSM6, LSM7, LTA, LTB, LTBR, LTC4S, LTN1, LUM, LXN, LY86, LY96, LZTR1, M6PR, MACF1, MACROH2A1, MAD1L1, MAD2L1, MAD2L1BP, MAFB, MAFG, MAFK, MAGI1, MAGI2, MAGI3, MAGOH, MAGOHB, MAML1, MAP1LC3B, MAPK8IP1, MAPK8IP2, MAPRE1, MAPRE2, MAPRE3, MARCHF10, MARCHF3, MARCHF5, MARCHF7, MASP1, MAX, MBP, MCF2L, MCL1, MCM2, MCM3, MCM4, MCM5, MCM6, MCM7, MDC1, MDM2, MDM4, MED31, MED7, MEF2A, MEF2B, MEF2D, MEIS1, MEIS2, MEP1A, MEP1B, METTL1, MGA, MGST1, MICA, MID1, MID2, MIF4GD, MKI67, MKRN1, MKRN3, MLH1, MLH3, MLX, MLXIP, MLXIPL, MMP1, MMP14, MMP2, MMP25, MMP3, MNT, MPHOSPH8, MPL, MPP1, MPP3, MPRIP, MRAS, MSH2, MSH3, MSH4, MSH5, MSH6, MSN, MSX2, MTPN, MTREX, MTTP, MXD1, MXD3, MXD4, MXI1, MYB, MYC, MYCN, MYD88, MYF5, MYH9, MYL9, MYO10, MYO15A, MYO9A, MYOD1, MYOG, NAA38, NAE1, NANOG, NAP1L1, NBEA, NBN, NCAM1, NCAN, NCBP1, NCBP2, NCF1, NCF2, NCF4, NCK1, NCK2, NCKAP1, NCKIPSD, NCOA1, NCOA2, NCOA3, NCOR1, NCOR2, NDC80, NECTIN2, NEDD4, NEDD4L, NEDD8, NEDD9, NEFL, NF2, NFASC, NFATC2, NFE2, NFE2L1, NFE2L2, NFE2L3, NFIL3, NFKB1, NFKB2, NFKBIA, NFKBIB, NFKBIE, NFKBIZ, NFYB, NFYC, NGF, NGFR, NHERF1, NHERF2, NID1, NIFK, NINL, NKIRAS1, NLGN1, NLGN3, NLRC4, NLRP1, NME1, NME3, NME4, NME5, NOD1, NOD2, NOG, NONO, NOS1, NOSTRIN, NOTCH1, NOTCH2, NOTCH3, NOTCH4, NOVA1, NOXA1, NOXO1, NPAS2, NPHP1, NPHS1, NPPB, NPPC, NPR3, NR0B1, NR0B2, NR1D1, NR1D2, NR1H2, NR1H3, NR1H4, NR1I2, NR1I3, NR2C1, NR2C2, NR2E3, NR2F1, NR2F2, NR2F6, NR3C1, NR4A1, NR4A2, NR5A1, NR5A2, NRAS, NRCAM, NRP1, NRXN1, NSFL1C, NSMCE1, NSMCE3, NTF3, NTF4, NUB1, NUDT3, NUDT5, NUF2, NUP107, NUP133, NUTF2, NXF1, NXF3, NXT1, NXT2, OPHN1, ORC1, ORC4, OSBPL5, OSM, OSMR, OSTF1, PABPC1, PACSIN1, PACSIN2, PAEP, PAFAH1B1, PAFAH1B2, PAIP1, PAIP2, PARD3, PARD6A, PARD6B, PARD6G, PARP1, PARVA, PARVB, PAX5, PBRM1, PBX1, PCBD1, PCBD2, PCBP1, PCBP2, PCBP4, PCGF1, PCGF2, PCGF3, PCGF6, PCNA, PDC, PDCD1, PDCD4, PDCD6, PDCL, PDGFA, PDGFB, PDGFC, PDHA1, PDHB, PDHX, PDLIM4, PDLIM7, PEA15, PEF1, PER1, PER2, PEX1, PEX10, PEX13, PEX6, PF4, PFN1, PFN2, PGF, PGR, PHC1, PHC2, PHETA1, PHF1, PI3, PICK1, PIDD1, PIGR, PIK3C2B, PIK3CA, PIK3CB, PIK3CD, PIK3CG, PIK3R1, PIK3R2, PIK3R3, PIP, PITX1, PJA1, PJA2, PKIA, PKNOX1, PLAA, PLAT, PLAU, PLAUR, PLCB1, PLCE1, PLCG1, PLCG2, PLD1, PLEC, PLEK, PLEKHA1, PLEKHA5, PLEKHA6, PLEKHJ1, PLG, PLN, PLXNA2, PLXNB1, PMS2, PNLIP, POLA1, POLA2, POLD2, POLD3, POLDIP3, POLE3, POLH, POLI, POLK, POLR1C, POLR1D, POLR2A, POLR2C, POLR2D, POLR2G, POLR2J, POLR2L, POMK, POU2AF1, POU2F1, PPARA, PPARD, PPARG, PPIA, PPID, PPIH, PPL, PPP1CA, PPP1CC, PPP1R12A, PPP1R13B, PPP1R13L, PPP1R16A, PPP1R2, PPP1R9A, PPP1R9B, PPP2CA, PPP2CB, PPP2R1A, PPP2R1B, PPP2R5A, PPP2R5B, PPP2R5C, PPP2R5D, PPP2R5E, PPP3CA, PPP3R1, PPP4C, PPP4R1, PRDX1, PRICKLE3, PRKAR1A, PRKAR1B, PRKAR2A, PRKN, PRKRA, PRL, PRLR, PROC, PROS1, PROZ, PRPF31, PRPF4, PRPF40A, PRPH, PRPH2, PRSS1, PRSS3, PRTFDC1, PRTN3, PSD, PSG9, PSMA1, PSMA2, PSMA3, PSMA4, PSMA5, PSMA6, PSMA7, PSMB1, PSMB2, PSMB3, PSMB5, PSMB6, PSMB7, PSMC4, PSMC5, PSMC6, PSMD4, PSME1, PSME2, PSPC1, PTBP1, PTBP2, PTF1A, PTGES3, PTH, PTH1R, PTHLH, PTPN1, PTPN11, PTPN12, PTPN13, PTPN18, PTPN2, PTPN21, PTPN22, PTPN23, PTPN3, PTPN4, PTPN6, PTPRA, PTPRB, PTPRC, PTPRE, PTPRF, PTPRG, PTPRJ, PTPRM, PTPRN2, PTPRO, PTPRR, PTPRZ1, PUF60, PXN, PYCARD, QKI, RAB11A, RAB11B, RAB11FIP1, RAB11FIP2, RAB11FIP3, RAB11FIP5, RAB13, RAB17, RAB1A, RAB21, RAB22A, RAB25, RAB2A, RAB31, RAB33B, RAB34, RAB37, RAB38, RAB3A, RAB3B, RAB3D, RAB3IL1, RAB3IP, RAB4A, RAB5A, RAB5C, RAB6A, RAB6B, RAB7A, RAB8A, RABEP1, RABGAP1, RABGEF1, RAC1, RAC2, RAC3, RACGAP1, RAD1, RAD18, RAD21, RAD23A, RAD23B, RAD51, RAD51B, RAD51C, RAD51D, RAD9A, RAET1E, RALA, RALB, RALBP1, RALGDS, RALYL, RAMP1, RAMP2, RAMP3, RAN, RANBP1, RANBP2, RANGAP1, RAP1A, RAP1B, RAP1GAP, RAP2A, RAP2B, RAPGEF2, RAPGEF4, RAPGEF5, RAPGEF6, RARA, RARB, RARG, RASA1, RASD2, RASGRP3, RASL11B, RASL12, RASSF1, RASSF5, RAVER1, RB1, RBBP4, RBBP5, RBBP6, RBBP7, RBCK1, RBFOX1, RBFOX2, RBL1, RBM10, RBM15, RBM24, RBM41, RBM4B, RBM7, RBM8A, RBMX, RBP4, RBPJ, RBPMS, RBSN, RCHY1, RCOR1, RDX, RECQL5, REL, RELA, RELB, REN, REV1, RFC1, RFC2, RFC3, RFC4, RFC5, RFWD3, RGL1, RGL2, RGL4, RGS10, RGS11, RGS14, RGS16, RGS18, RGS19, RGS2, RGS20, RGS4, RGS6, RGS7, RHEB, RHEBL1, RHOA, RHOC, RHOD, RHOG, RHOH, RHOJ, RHOQ, RHOXF2, RHPN2, RILP, RIMS1, RIMS2, RIN1, RIN2, RIN3, RING1, RLIM, RNASE1, RND1, RND3, RNF10, RNF103, RNF11, RNF111, RNF114, RNF115, RNF122, RNF125, RNF126, RNF128, RNF13, RNF130, RNF133, RNF139, RNF150, RNF152, RNF166, RNF167, RNF168, RNF170, RNF181, RNF182, RNF185, RNF2, RNF32, RNF38, RNF4, RNF41, RNF43, RNF5, RNF6, RNF8, RNFT1, RNH1, RNPS1, ROBO1, ROBO2, ROM1, RORA, RORB, RORC, RPA1, RPA2, RPA3, RPH3A, RPH3AL, RPP14, RPP30, RPS21, RPSA, RRAD, RRAGA, RRAGC, RRAS, RRAS2, RRM1, RRM2, RRM2B, RTKN, RTKN2, RUNDC3A, RUNX1, RUNX3, RUVBL1, RUVBL2, RXRA, RXRB, RXRG, S100A1, S100A11, S100A13, S100A14, S100A16, S100A4, S100A6, S100A8, S100A9, S100B, S100P, SAE1, SAFB, SASH1, SAT1, SAT2, SBF1, SCAND1, SCFD1, SCMH1, SCT, SCTR, SEC13, SEC22B, SEC23A, SEC23B, SEC24A, SEC24C, SEC24D, SEC31A, SEMA4D, SENP2, SEPTIN1, SEPTIN4, SEPTIN5, SEPTIN6, SEPTIN7, SEPTIN8, SEPTIN9, SERPINA1, SERPINA10, SERPINA3, SERPINA4, SERPINB1, SERPINB2, SERPINB6, SERPINC1, SERPIND1, SERPINE1, SERPINF2, SERPING1, SERPINI1, SF3A1, SF3A3, SF3B4, SFMBT1, SFPQ, SH2B1, SH2B2, SH2B3, SH2D1A, SH2D1B, SH2D2A, SH2D3A, SH2D3C, SH2D4A, SH3BP2, SH3BP4, SH3D19, SH3GL1, SH3GL2, SH3GL3, SH3GLB1, SH3KBP1, SH3RF1, SH3RF2, SHANK1, SHANK2, SHB, SHC1, SHC2, SHC3, SHOC2, SIAH1, SIGIRR, SIM2, SIRPA, SKAP1, SKAP2, SKI, SKIL, SKP1, SKP2, SLA, SLA2, SLC7A9, SMAD1, SMAD2, SMAD3, SMAD4, SMAD5, SMAD9, SMARCA4, SMC1A, SMC1B, SMC3, SMURF1, SMURF2, SNAP23, SNAP25, SNAP29, SNF8, SNIP1, SNRNP35, SNRNP70, SNRPA, SNRPB, SNRPD1, SNRPD2, SNRPD3, SNRPE, SNRPF, SNRPG, SNTA1, SNU13, SNUPN, SNX1, SNX2, SNX6, SNX9, SOCS1, SOCS2, SOCS3, SOCS4, SOCS6, SOD1, SORBS2, SORBS3, SORL1, SOS1, SOS2, SOX2, SP1, SP8, SPARC, SPC24, SPC25, SPINT1, SPOP, SPTA1, SPTAN1, SPTB, SPTBN1, SPTBN2, SPTBN4, SQSTM1, SREK1, SRF, SRP14, SRP19, SRP54, SRP9, SRSF1, SRSF10, SRSF2, SRSF3, SRSF4, SRSF5, SRSF6, SRSF7, SRXN1, SSU72, ST13, ST14, STAC, STAM, STAM2, STAP1, STAT1, STAT2, STAT3, STAT4, STAT5A, STAT5B, STAT6, STAU1, STIP1, STRN4, STUB1, STX11, STX1A, STX2, STX3, STX4, STX5, STX6, STX7, STX8, STXBP1, STXBP3, SULT1E1, SULT2B1, SUMO1, SUMO2, SUMO3, SUPT4H1, SUPT5H, SUPT6H, SUV39H1, SYMPK, SYNCRIP, SYNE2, SYT1, SYVN1, TAB1, TAF11, TAF12, TAF13, TAF4, TAF6, TAF6L, TAF9, TAL1, TAL2, TAP1, TAP2, TARBP2, TBC1D17, TBP, TCF12, TCF3, TCF4, TCF7L1, TCF7L2, TCP1, TDG, TEF, TES, TF, TFDP1, TFDP2, TFE3, TFEC, TFG, TFPI, TFR2, TFRC, TGFB1I1, TGFB2, TGFB3, TGFBR3, THBD, THBS1, THRA, THRB, TIAM1, TIAM2, TICAM2, TIMM10, TIMM9, TIMP1, TIMP2, TIMP3, TIMP4, TIRAP, TJP1, TJP2, TLE1, TLN1, TLR2, TLR4, TLR5, TLX2, TLX3, TMED10, TMED2, TMSB4X, TNF, TNFAIP3, TNFRSF10B, TNFRSF10C, TNFRSF10D, TNFRSF11B, TNFRSF13B, TNFRSF13C, TNFRSF14, TNFRSF17, TNFRSF1A, TNFRSF1B, TNFRSF4, TNFRSF6B, TNFRSF9, TNFSF10, TNFSF11, TNFSF13B, TNFSF14, TNFSF4, TNFSF9, TNKS, TNNC1, TNNI2, TNNI3, TNNT1, TNNT2, TNNT3, TNPO1, TNPO3, TNR, TNS2, TNS3, TNS4, TOB1, TOB2, TOLLIP, TONSL, TOP3A, TOPORS, TP53, TP53BP2, TP63, TP73, TPM1, TPM2, TPM3, TPX2, TRA2B, TRADD, TRAF1, TRAF2, TRAF3, TRAF5, TRAF6, TRAIP, TRAPPC2L, TRAPPC3, TRAPPC6A, TRIM15, TRIM17, TRIM2, TRIM25, TRIM26, TRIM27, TRIM3, TRIM31, TRIM32, TRIM34, TRIM35, TRIM36, TRIM39, TRIM41, TRIM46, TRIM47, TRIM5, TRIM54, TRIM55, TRIM56, TRIM63, TRIM65, TRIM68, TRIM72, TRIM74, TRIM8, TRIP6, TRPV1, TSC2, TSG101, TSHB, TSN, TSNAX, TTR, TULP4, TXN, U2AF1, U2AF2, UBA1, UBA2, UBA3, UBA7, UBC, UBE2A, UBE2B, UBE2C, UBE2D1, UBE2D2, UBE2D3, UBE2D4, UBE2E1, UBE2E2, UBE2E3, UBE2F, UBE2G1, UBE2G2, UBE2H, UBE2I, UBE2J1, UBE2J2, UBE2K, UBE2L3, UBE2L6, UBE2M, UBE2N, UBE2O, UBE2Q2, UBE2R2, UBE2S, UBE2T, UBE2U, UBE2V1, UBE2V2, UBE2W, UBE2Z, UBE3A, UBE4A, UBE4B, UBL7, UBOX5, UBQLN1, UBQLN2, UBQLN4, UBR5, UBTD1, UBXN1, UBXN2A, UBXN6, UCHL1, UCN, UCN2, UCN3, UHRF2, UNC119, UNC13B, UPF1, UPF2, UPF3B, UQCRC1, UQCRC2, USF1, USF2, USH1C, USH1G, USP18, USP5, USP6, USP7, USP8, UTRN, VAMP3, VAMP4, VAMP7, VAMP8, VASP, VAV1, VAV2, VAV3, VCL, VCP, VDR, VEGFA, VEGFC, VEPH1, VHL, VIL1, VIM, VIP, VIPR1, VIPR2, VLDLR, VPS25, VPS28, VPS36, VPS37A, VPS4A, VPS4B, VSIG4, VTI1B, VTN, VWF, WAS, WASF1, WASF2, WASL, WDR4, WDR5, WDR74, WIPI2, WT1, WWP1, XBP1, XIAP, XPC, XPOT, XRCC2, XRCC3, XRCC4, XRCC5, XRCC6, YWHAB, YWHAE, YWHAG, YWHAH, YWHAQ, YWHAZ, YY1, ZBTB1, ZBTB16, ZBTB25, ZBTB48, ZBTB8A, ZFYVE9, ZNF165, ZNF202, ZNF205, ZNF232, ZNF24, ZNF250, ZNF263, ZNF273, ZNF276, ZNF397, ZNF446, ZNF473, ZNF496, ZNF519, ZNRF1, ZNRF2, ZNRF3, ZNRF4, ZSCAN16, ZSCAN20, ZYX
